Paper: PMC11247334
Source: Rummagene, which extracts columns of genes from supplementary tables. Genes are given as human symbols even where the study used another organism, and not in the table's order.

Column: MCO2-5-e637-s001.pdf-7-T-bet
Genes (8): CD14, CD36, IL10, NCAM1, IL7R, CEACAM8, IL17A, CD8A

Column: MCO2-5-e637-s001.pdf-8-Antigen
Genes (13): CD86, CD33, MME, CD101, SELL, IL3RA, IL4, FUT4, CEACAM8, NCAM1, CD34, PTPRC, TNF
